Paper: PMC7649396
Gene lists read by software from the paper's tables and supplementary files (Rummagene). Names were converted to human gene symbols, whatever the organism studied; row order is not kept.

Column: ajas-20-0238.nxml--Gene
Caption: Ct values, correlation (R2), and PCR efficiencies (E) of each RG is described in **Table 2**  Information of Ct values, correlation (R2) and polymerase chain reaction efficiencies (E) of each reference genesRPL4H2APPIAS18B2MSDHAACTBGAPDHTBPHPRT1
Genes (9): SDHA, GAPDH, HPRT1, ACTB, PPIA, RPS18, B2M, TBP, RPL4
